Paper: PMC11970303
Gene lists read by software from the paper's tables and supplementary files (Rummagene). Names were converted to human gene symbols, whatever the organism studied; row order is not kept.

Column: VMS3-11-e70335-s001.xlsx-miRNA_Target_Genes-Target_Gene
Genes (458): ABCE1, ABLIM1, ACVR1, ADAM12, ADARB1, AGAP1, AGO2, AGO3, AKAP17A, AKT2, AKT3, ALCAM, AMELX, AMER1, AMFR, ANGPTL4, ANP32A, AP5B1, APC, APLN, APLP2, APPBP2, AQP4, ARID3A, ARL6IP1, ARL8B, ARRDC3, ASB6, ASXL2, AURKB, B4GALT5, B4GALT7, BACE1, BAX, BAZ2B, BBC3, BCL2, BCL2L11, BMP1, BMP3, BTBD3, BTG2, C1QTNF6, C21orf91, CALM3, CALU, CAND1, CASP8, CBX2, CBX3, CBX6, CCDC117, CCKBR, CCNA2, CCND2, CCNI, CCNT2, CCSAP, CCT6A, CD276, CDC23, CDC25B, CDC42, CDC42SE1, CDK19, CDK6, CDKN1A, CDKN1B, CEBPG, CECR2, CEP55, CHRFAM7A, CIT, CLDN1, CNBP, CNOT4, COL10A1, COL15A1, COL1A1, COL2A1, COL3A1, COL4A1, COL4A2, COL4A5, COL4A6, COL5A1, COL5A2, COL5A3, COL6A3, COL7A1, COLEC10, COLEC12, COMMD2, COX7A2L, CRYBG1, CSGALNACT2, CSNK2A1, CSRNP2, CTC1, CTNNBIP1, CYCS, DCUN1D3, DDX6, DENND6A, DENR, DICER1, DNAJB11, DNAJB4, DNMT1, DNMT3A, DNMT3B, DOT1L, DSC2, DSTYK, DTX4, DUSP2, DYNLL2, DYNLT1, DYRK1A, EDC3, EEIG2, ELAVL1, EMP1, ENPP2, ENTPD1, EOGT, EPHX2, EREG, ERRFI1, ESR1, ETV7, FAM193A, FAM53C, FBN1, FBRS, FEM1B, FGA, FGB, FGG, FJX1, FMNL3, FOS, FOXP1, FRK, FSCN1, FURIN, FXR1, FZD5, GARIN1A, GAS1, GAS2L3, GATA3, GLDN, GLRX3, GLRX5, GNB5, GOLGA7, GOLIM4, GPATCH8, GPRC5A, GRN, GSK3B, HCCS, HDAC4, HDGF, HECW1, HLA-A, HLA-C, HLA-G, HMGA2, HMGB1, HMGCR, HOXC8, HP1BP3, HSP90AA1, HSP90B1, HSPA4, ID3, IFIH1, IFNG, IFRD1, IGFBP5, IKBKB, IL23R, IL32, IMPDH1, INKA2, INO80, INSIG1, IRS1, ISG20L2, ITGA5, ITGA6, ITGB1, ITGB8, JARID2, KANSL1, KCTD15, KDM2A, KDM6B, KHDC4, KIAA1549, KIAA1671, KIF1B, KIF2C, KLF6, KLHDC3, KPNA4, LAMA2, LAMC1, LAMC2, LASP1, LBR, LDLR, LIMS1, LNPEP, LOX, LOXL2, LOXL4, LRP10, LRP6, LYSMD1, MAFB, MAP2K6, MAP3K4, MAP3K9, MAPKBP1, MAZ, MCFD2, MCL1, MDM2, MEN1, MET, METTL15, MIDEAS, MKI67, MLEC, MMP15, MMP2, MMP24, MMP7, MMP9, MORF4L1, MORF4L2, MRM3, MRPL45, MRPS27, MRPS35, MSL3, MTMR9, MXD1, MYC, MYCBP2, MYCN, MYO3A, NAA40, NASP, NCOA3, NDRG1, NEDD9, NEURL4, NID1, NKIRAS2, NNT, NONO, NOTCH2, NPTX1, NR1I2, NREP, NRP1, NUS1, OBI1, ODAPH, OR2C3, OTUD4, OVOL1, P3H1, PALS1, PAN3, PATL1, PATZ1, PBXIP1, PDGFA, PDGFB, PDGFC, PDGFRA, PDGFRB, PDIA3, PDIK1L, PER1, PGAP4, PHACTR2, PHLDB2, PIGN, PIGS, PIK3CG, PIK3R1, PLA2G12A, PLAG1, PLPP4, POC1A, POFUT1, PPARD, PPIC, PPP1R13B, PPP6R1, PPY, PRKAA1, PRNP, PSMD9, PTEN, PTP4A1, PTPN23, PTPN4, QKI, QTMAN, R3HDM4, RAB10, RAB11FIP1, RAB12, RAB14, RAB1B, RAB34, RAB40C, RACK1, RAET1L, RALY, RASSF8, RAX, RBM23, RBM38, RCC2, REL, REST, RFT1, RHBDD1, RIOK3, RNF138, ROCK1, RPL22, RPS17, RPS4X, RPS6KA4, RPS6KA5, RSL24D1, RTL6, RUNDC3B, RUNX3, S100B, S1PR1, S1PR2, SAMTOR, SCAF8, SEC31A, SECISBP2L, SERPINE1, SERPINH1, SESN3, SESTD1, SFPQ, SGK1, SH3GLB1, SH3PXD2A, SIK1, SLC12A7, SLC16A1, SLC25A3, SLC29A2, SLC2A14, SLC2A3, SLC30A10, SLC38A2, SMAD2, SMARCC1, SNAI3, SNAPIN, SNX24, SORD, SOS2, SOX12, SP1, SPARC, SPRTN, SPRY2, STARD13, STAT3, STX16, STX6, SURF2, TBX21, TCL1A, TDG, TENT2, TESPA1, TET1, TET2, TET3, TGFB1, TGFB2, TGFB3, TGIF2, THBS2, TMED7, TMEM14A, TMEM237, TMEM9B, TMTC3, TNFAIP3, TNRC18, TNRC6A, TNRC6B, TPD52L2, TPT1, TRAM2, TRIM59, TRIM72, TRMT9B, TTLL1, TUBB2A, TXNIP, UBE2D3, UBE2Q1, ULBP2, UNKL, UQCRQ, USP38, USP4, VAV2, VCF1, VEGFA, VGLL2, VHL, VPS37A, VPS37B, VPS41, WAPL, WASL, WDR26, WDTC1, WNT1, WNT10B, WNT2B, WWTR1, YAE1, YPEL1, YWHAB, YY2, ZBTB34, ZBTB5, ZDHHC6, ZFP91, ZFPM1, ZFYVE26, ZIC5, ZNF286A, ZNF490, ZNF850, ZNF92

Column: VMS3-11-e70335-s001.xlsx-Protein-Protein_Interactions-Node_1
Genes (51): ALLC, AMOTL1, ATOH7, BAZ2A, BCL2, BCL2A1, BCL2L1, BCL2L2, BMF, CCNA2, CDKL5, DDX6, DNMT1, DNMT3A, DNMT3B, E2F1, E2F4, EGR1, EZH2, FOXM1, GLI1, HDAC1, HES1, HES5, HIC1, HRK, IFITM2, KDM6B, LGALS7, LRRC32, LTBP3, LY6H, MBD4, MCL1, MTBP, MYC, NANOGP8, NMI, OTUD4, PIM1, PPARA, PPARD, SAP30L, SCG2, SETD7, SETDB1, SIN3A, SMAD3, SP9, STAP2, STAT3

Column: VMS3-11-e70335-s001.xlsx-Protein-Protein_Interactions-Node_2
Genes (55): BCL2A1, BCL2L1, BCL2L2, BLID, BMF, BNIPL, DNMT1, DNMT3A, DNMT3B, E2F1, E2F4, EGR1, EZH2, FAIM2, FBXO10, FOXM1, G0S2, GLI1, HDAC1, HES1, HES5, HIC1, HRK, KDM6B, LGALS7, LOC102724334, MBD4, MCL1, MTBP, MYC, NMI, NR6A1, PARP10, PIM1, PPARA, PPARD, RTL10, SAP30L, SCAPER, SETD7, SETDB1, SIN3A, SMAD3, STAT3, TDG, TGFB2, TGIF2, TMC6, TP53AIP1, UHRF1, ZCCHC2, ZFP57, ZHX1, ZNF304, ZNF57
